Gene lists read by software from the paper's tables and supplementary files (Rummagene). Names were converted to human gene symbols, whatever the organism studied; row order is not kept.

Genes (1911): IL17B, KCNH2, PRDM15, MEX3A, MLYCD, ARMCX1, RTL6, MBNL3, DCLK2, MYO5C, CELF4, GCHFR, KLK12, CKM, MLLT10, FZD8, CD109, ASH2L, ADHFE1, RALGPS2, FLRT3, AHCYL1, SYNPO2, NFYA, PARM1, ABCA8, NDUFV2, ECHDC3, CIC, EMILIN2, CHSY3, CDC34, COL1A2, AEBP1, ASB12, RGS10, ABHD4, MACROH2A1, DET1, NMRK2, CLCN1, SPC24, CHKB, ATP5MC1, RELA, B3GLCT, FAR2, PLAT, ROR2, SPC25, CYP51A1, CCL27, GAS1, TCF7L2, ENG, EFHB, KCNK17, MVK, KCNE4, FDXR, LDHD, HERC6, GMNN, ARHGAP32, NCOA1, LURAP1L, CPXM1, EWSR1, LAMTOR1, MARVELD2, KDM4D, PRDM16, CGREF1, ASMT, DCP1B, PRAMEF12, HERPUD1, AP5Z1, IQGAP2, PGK1, TLK1, LOX, ARHGAP24, MATN2, PFKFB1, CHRNE, AMER1, NDUFA3, LIMS1, ANKRD39, SDC3, ACP2, FNBP1L, CREB3, PHF2, MEST, SIN3A, ACTN3, TMEM218, COMMD8, MAN2A1, GLI3, DPP6, DUSP6, CXADR, BZW2, EFS, PLD2, CCDC15, SEMA4B, MYH14, CASP8AP2, CERS5, MT2A, RBP1, HACD1, EMC4, IDH2, POLE4, ANKZF1, HEYL, ADAMTS16, ANGPTL2, BORCS5, PRKAR2A, PSMA7, CUX2, MYPN, ATP5MC3, ARPC5, DHCR24, RILPL2, NPNT, FITM1, TRPC6, CUTC, ASIC1, SUZ12, TAF1A, GPR39, CYB561A3, KCNK1, MFAP4, NUTF2, CBLN2, MKX, COL9A2, CPSF1, IGFBP2, RIMKLB, RBBP7, FZD1, PGAM2, RPL13, GATD3, ABCC10, DTX4, AFF1, HAS2, PABPC5, C3AR1, COL16A1, FBN1, MEMO1, MYORG, LAMTOR4, CA2, SLC44A1, GNAI3, ETS1, CCL4, CLASRP, CTTNBP2NL, INCA1, CTSW, KPNA6, CHST15, PTH1R, MND1, MLLT1, CDH2, BNIP3L, BAX, DUSP26, PRKAR1B, CDC25A, TUBG2, GRIN3A, FOXJ3, NPTXR, SLC16A3, NFATC3, B2M, FKBP11, ARL9, PRDM5, CORO6, FBXO2, FAM221A, DOLPP1, WNT4, TMEM161B, GLIPR2, FNDC5, WDR81, GNG2, DOCK1, NAP1L5, ADAM12, FAT4, RNF4, BSG, DNAJC27, DUS1L, EFNA5, SUPT4H1, DAPK2, GTF2H3, EDN3, PIAS2, MAP9, MDFI, PPIC, HSPB7, LRRC3B, PPP1R15A, CGN, LYPD1, THPO, EPHA5, NAALAD2, HMG20B, CELF2, NRN1, CDCA5, NALF2, FLII, CNTNAP1, CMTM6, MYH1, ANTXR1, CHD3, CYTH4, ARSB, ARMCX2, TBCEL, ATP10D, TMEM45A, CHST14, RAB27B, AMPD3, RAPGEF1, CREB3L2, LIMA1, CRABP2, RFX3, HDAC3, IL2RB, ABLIM1, FANCD2, PPL, BLZF1, LRRC59, GLUL, SH2B3, GALNT15, PDGFC, JAML, F3, DDX5, IL17RD, N4BP2, FOXO3, SESTD1, CRYAB, CDKL5, EBF3, CYCS, ZNF431, CNN1, DLGAP3, PHOX2A, MAP3K5, NF1, GKAP1, CSDC2, SPHK1, CACNA1B, PPP4R4, GNAI1, CTIF, PDPK1, BGLAP, FMOD, ATP1A1, P4HA3, DMAP1, MTHFS, POGLUT2, GMEB1, MYADM, TDP1, DYRK3, GSTA1, MBTPS1, CDKN3, CSRP2, ATP6V1C2, AMPH, HOXA1, IPPK, MIA, NDNF, FBXL7, ATP6V1A, IL17RA, ANGPTL1, TFEB, CCNB2, BRCA2, AGBL5, TARBP2, CLIP2, LRRC4C, RND3, ALG5, ASNS, NRXN2, LDLRAD3, DIAPH3, PCDHAC1, ITPA, SLC30A9, FOXD1, ISOC1, GRHL1, KIF20A, APLP2, PYCR1, ART5, NNT, CHRND, FNDC4, XTBD1, BIK, EIF5, OR10P1, CREB1, KLHL40, ALB, ANO10, GOSR2, LIG1, DHX35, DDR2, DEDD, UST, YWHAQ, CRK, INPP4B, ADIPOQ, ENDOG, CYB561, BRSK1, TMEM42, MDC1, AIFM1, IGFBP6, SPRED2, ADAMTS7, H1-10, FGD5, OTUB2, ITGB3BP, MAF1, HEMK1, BBS10, GSK3B, ASPA, ECSIT, BAG2, SEPTIN5, CDC14B, GRIN2D, TENT5A, BRF2, CACNA2D3, AHI1, CCNA2, CDCA4, ADCY3, KPNA3, SYT17, CEP128, SMYD2, GDA, IGDCC3, ATP6V0E2, THBS2, KLHL28, MCEE, REEP2, GNGT2, ZDHHC16, C1orf54, EMC3, CRADD, SLCO4A1, MT-ND4, CD36, PPIL3, CAVIN3, BMPR1A, ADCY2, SLC7A7, ARHGEF11, AXL, VAMP2, GRIN1, GHDC, KCTD1, PRG2, TRNAU1AP, FUBP3, PITPNB, SIRT6, RNF114, PPP3CB, RRM2, RTN3, PTPRD, DMRT1, ARHGEF2, FGF7, B3GNT2, LDHA, SOBP, CDC14A, CEBPA, JPH2, GTF2I, TAF2, CDK14, CLCN2, APOE, BAAT, MUC1, CRELD2, MDH1, CAMK1D, GFRA1, WWC2, PTGES, HMG20A, GYG1, NAV1, RSL1D1, BEX5, NFYC, ADAMTS4, SGCZ, NFATC4, SEMA4D, MTFMT, ERBB3, PRC1, CSRNP1, MAP4K4, DNMT1, FLOT2, ENO3, CHEK1, LEMD3, SLC10A7, SLC7A8, DLAT, COMP, KCNJ12, LAMA4, AQR, CD151, MITD1, CSRP1, TARDBP, CORO1B, IL1RAP, MAGEF1, CLDN11, CALD1, RASSF4, RTKN, ELOVL4, CDC26, EPB41L5, NECTIN3, CCDC102A, PBX1, CIDEB, EIF4G2, C11orf16, LYPLAL1, MDH2, GLI2, ABHD1, BLVRA, MED28, CABCOCO1, NCDN, MCM3, CDC45, TCEAL8, LANCL3, DPF2, PEG3, HSPA12A, LZTR1, CAMK1, BOLL, CHCHD10, LRP6, LDOC1, SAXO6, HMGCR, ETNPPL, GJA1, E4F1, COBLL1, CA3, LPIN2, ARHGAP30, NR4A3, SOCS3, ATP2A1, AKAP13, LHFPL6, MRS2, HELLS, IGF2, FAM110A, ELF4, FNDC3B, PLAGL2, AKAP11, FOLH1, COL23A1, KRT24, CCKAR, CD200, CDK12, MAOB, GALNT10, CENPF, PWWP2B, DHDH, GAPDH, MAD2L1, KCMF1, GAREM1, HEXB, ECPAS, AFF2, BGN, ASIC3, ALOX5, RUNX1T1, FBXL20, BTLA, BTNL9, HACD2, BMI1, ALAS2, ALPK1, MARK1, MACROD1, HMGB1, SEC24D, GTF2H4, GRAMD1C, RTL8B, PIGU, TMEM92, ANKS1B, MED23, DDO, PIAS4, BTAF1, ERBB2, HESX1, DLGAP4, ACADS, ERCC6L2, GMDS, ANOS1, B4GALT4, ITGA3, DENND1A, ABCF3, ATP2B4, HOXB3, ABHD18, LPAR4, ALDH2, PHF14, HDHD3, ADCYAP1R1, CAPN5, ASB9, SLC4A3, FNDC1, ADAMTS9, FBLN1, CTHRC1, FEZ1, MARCHF7, SERPINE1, CENPK, HDAC1, CFB, MISO1, ANGPT2, MAGEE2, LTBP2, AP3B2, DHX15, ITGB4, LOXL4, DCLK1, LTBP4, ABLIM2, DMXL2, PRCP, CAMK2B, MTCL2, SDC1, PSEN2, MYEF2, ERCC3, BMS1, FBXO38, PCDHA13, EGFL8, DHX8, HECW2, CD8B, SPTSSB, HPCAL1, LGI4, DOT1L, C10orf71, ANKRD37, MEGF10, CDC42BPG, AMIGO3, BSCL2, MOCS3, CEP78, EXOC4, ECE2, ADAMTS1, LMOD1, HYOU1, ERAS, CRYGS, CORO2A, ADNP2, CCDC191, POLR1C, ATP2B2, SLC25A22, MOB3C, ACTN4, CYP1B1, AGPAT4, ASB11, CNFN, IGFN1, IGSF9, DRC4, IKZF3, LGALS4, PPM1H, TAGLN2, SP3, FTO, SARM1, BANF1, GAS2L1, PDK2, MAP1B, ACAP1, GPC3, METTL25, CLSTN3, DDR1, ELK4, DHRS7C, GSTM2, GNB4, LARGE1, CCDC80, IDH1, FGF18, APOM, BBX, LONRF3, MXRA5, ATP10A, ADGRF5, CD44, CD68, CDKN1A, MTARC1, BSN, GM2A, BCR, ANKS4B, CD3G, BTK, HSDL1, FGD1, SH3PXD2A, MMP11, GSDME, KCNAB2, GFRA4, IPO9, FABP3, ALG8, FGFR4, COL12A1, RCN3, RBMS2, GXYLT2, PGF, AGO2, MTX3, CIDEC, NOL4L, MLH1, ILRUN, MTA1, RERE, PRR11, MED22, CSGALNACT2, BBS2, MYBBP1A, CYTH1, CDO1, ARHGAP27, CKS2, ELF3, NLGN1, RAMP2, THBS3, CERS2, CLDN5, ZNF512, MAPKAPK2, FRMD5, STAM2, NCAM1, CYBB, NPC2, DCBLD2, DDX17, MAPK13, DPY19L3, TAL1, PDHA1, CHD6, PLXDC2, NR1H3, TMEM39A, HSD17B7, CLIP4, CALHM3, SPATS2, TGIF1, ADRA2B, ANKMY2, BAZ2A, TPBG, CHKA, GHITM, FBP2, COQ10A, COX7B, COQ6, MTSS1, PSRC1, TNFAIP6, SCARA3, HK1, NOTCH1, BTF3, BRPF1, DCBLD1, NCOA2, KCTD12, GABRE, FZD5, CDR2, RGMB, PFN2, PRRC1, MT-ND3, GPI, E2F6, JMJD1C, FOLR2, MAGEL2, APLP1, PQBP1, ALPK3, OR5A1, FYN, MEIS1, ARMC7, DNMBP, FKBP10, MT-ND2, CCNF, CBX2, CD276, MGAT5, ABHD8, PITX3, DNAAF9, RARRES1, KLHDC8A, GDI1, UQCC1, PLIN1, C1orf74, ACSL1, NAP1L4, SSH2, CARHSP1, CAPZA2, KCNN3, BCS1L, ELOVL6, FECH, RAPH1, GEM, PIGY, GPX7, AHDC1, FBLN7, KLF7, CEP192, NDC80, CKMT2, CDK3, ATAT1, NDUFA9, HSD17B12, PLEKHG1, SLC16A6, ABCB7, CALR, GTF2H5, ATP2A2, EIF1, SRGAP3, BUD13, NFE2L2, MYLK, FXR2, RBM12B, FOXC1, RASD2, IFT52, NET1, AOAH, CDCA2, RBP4, CPLANE1, PGAP4, CXCL1, HEY1, TOR4A, ABCB6, DSC2, SAMD14, ADRA1D, LRRC8D, KLHL34, C3orf70, S100A12, DDT, H2AJ, SIRT2, EFCAB7, SPRY4, LRRC26, AKTIP, PJVK, IGFBP4, ECRG4, STAP2, PRL, PLVAP, INPP5F, FAM107B, SUV39H1, SLC35B4, NDE1, MOCS1, RHOC, SCN4B, GPM6B, TMEFF1, DEDD2, GRM6, PLK4, NCOA4, CCDC62, ATF3, PHKB, ORAI3, BCAS4, GFPT2, NCF2, CCDC34, GTF2H2, LEPR, RNASE6, FABP7, BORA, NDUFS3, SLC25A5, CCDC6, TRIM56, ADIG, NDUFV1, AK1, GOLPH3L, GPRASP1, SPP1, EPDR1, LAMB2, ACACB, DMAC2, CHD1L, USF2, GPBAR1, COX5A, CLGN, ITGAL, IDH3A, MB, CXCL3, GNAT1, GIMAP6, TPPP, FAIM, SMPD3, ADI1, MAF, ADNP, CHST12, DSE, COXFA4L2, PLCB1, RIN2, FHL2, GNAS, C1QA, DYSF, NDUFB5, SERTAD4, NOLC1, PTPRF, MIEF2, RNPC3, AFG1L, VMA12, DUSP1, LAMB1, PIK3C3, MAPKAP1, LDB1, LDB3, DDHD1, LAMP5, CDADC1, DBX2, DOK7, EFNB2, GADD45A, PTPN5, CBX7, GFRA2, PAK3, ADAMTS5, PKNOX1, YJU2B, CER1, GFI1B, KDM4A, BHLHE40, PTN, RORA, RBPMS, USP2, PAPSS1, ASAH1, SACM1L, GLI1, C19orf12, DUSP19, RUBCN, QTRT2, KIT, DDAH2, SDHC, CKAP4, CPEB1, CDKL1, MAMLD1, EPB41L3, H2AC18, CCDC47, GLRX5, GTF2IRD1, ARL4C, FAP, SPRY2, C8orf34, S100A8, DUSP4, FAHD1, ANPEP, BAG3, CDIPT, IRAK3, NMI, ECM2, N4BP2L1, GADD45B, FAM169A, KAT8, ARID2, S100G, PLIN2, KIAA1549L, PARP1, TLNRD1, ISCA1, ATP8B2, HAVCR2, JPH4, OSBPL10, CREB5, KIF15, CPE, PPP2CA, MAZ, OLFML1, EP400, AVEN, MSX2, SLITRK1, KDR, ADAMTS10, NCOA3, CNRIP1, COL3A1, PER1, SLAMF1, KCTD5, KLF16, FLNC, DNAJB4, F2R, FAM120B, ADIPOR2, ADCY8, SFXN5, CCDC137, GOT2, DNAJB6, ISLR2, COL11A1, ANLN, NOTCH2, IL18, APLN, DCP1A, KHNYN, LXN, NDUFA1, ANKRD29, GLIS2, ARHGAP26, DFFA, DHRS4, CENPU, CNTN1, OPHN1, MAPKAPK3, ZBTB21, KRT5, DVL1, PRR16, PTPN12, KPNA2, ADGRA2, HYLS1, CADPS2, CMTM4, LTF, CERCAM, VPS11, CDCA8, HS3ST3B1, CTNNA1, TNPO1, DNAJB9, PRIMPOL, ATRX, MINAR1, SGSM2, CCND1, AMDHD1, PKIB, SLC39A8, PDIA5, DOC2B, NREP, FKBP14, GRK3, PPP3CA, BIN3, LAMB3, ANKRD23, PKM, DUSP22, PBX2, ABTB1, FZD2, AGPAT5, CHST2, GAL3ST4, ADGRV1, ALKBH5, RDH5, PLXNA3, GRAMD1B, LSS, HDGFL3, MED16, FHOD1, ROBO1, ZNF189, FOXI1, PTTG1, MBOAT2, ATG4C, ELAVL3, CELA1, COL7A1, SPARC, PI16, GPT, NCAPH2, ANXA2, BLTP2, BUB3, FSCN1, CSDE1, NAPB, NR2C2, PALM2AKAP2, NOS3, ASAP3, MATK, GALK1, DDX54, SEC22B, BABAM2, PCDH18, MRPS26, ADAMTS19, RCBTB1, CKAP2, OAF, DPYSL3, OVGP1, HDAC6, C2CD2, RPA3, PBX3, AVP, LUC7L3, MS4A8, STARD7, CPEB3, ARL3, ESRRA, SGPL1, SOX17, MBD1, PRRC2C, GPR83, EEIG1, GRIA3, FN1, BAHD1, MT-ND4L, MITF, ARHGEF17, MYL4, EHMT1, CALM1, NDUFS7, GPR37L1, LPAR1, DCPS, ERCC6, CRNKL1, EPSTI1, ANKRA2, CXXC5, CDT1, ASAP1, AP3M1, PIK3R2, PPP1R36, PCSK5, EPM2AIP1, TMT1A, SDS, LRRC17, TMX3, COX7A1, SMARCA4, DOK3, GAL, GOT1, CNN2, DBN1, CDC25B, SLC18B1, DMRT2, CNR1, DHX57, RAB34, GPATCH11, CACNG6, RECK, EFR3B, CCDC8, GRB7, DLG3, GAB2, CDC42SE1, IPO13, PAMR1, C1QTNF2, COL22A1, CRISPLD1, FSTL1, IGSF1, FANCL, MAP2K1, ESPN, PRDX6, MOGAT1, MFAP2, EBF1, DNAJB12, CCNE2, NRG3, MED19, ACAN, ARHGEF3, KATNAL2, SMARCC2, PDCD1, ATP1B1, APBB1, CYP4V2, CTSZ, MYOD1, EPS8, MEIS2, AGRN, WHRN, PRKRA, GTF3C2, ETV3, JCAD, ARRDC2, NSUN6, CCDC14, APOO, ANKRD42, KIAA0825, PDK4, INPP5B, RPL38, ENPP4, GGH, DSEL, ATP6V1G2, SAT1, GALNT16, GNAI2, RPL37A, CCNG2, ATOX1, F2, IMPA2, FRMD3, SNAP91, NME1, CCL26, DEK, COL27A1, MBD4, COQ9, POU2F1, FIZ1, MARCKSL1, ILF2, KCNG2, PPTC7, SLC15A4, PIGG, HNRNPL, SHF, BASP1, PSME4, CUX1, RUSF1, MRGBP, GALE, BICD1, SERPINB8, TCF4, HHEX, ARNT2, ALOX15, MICAL1, FZD10, CCR10, SMOC1, OR5AU1, PIGV, PINX1, TNNT3, CPQ, MFAP5, CFAP74, DOK2, GINS3, FGF2, DHX9, DKKL1, DDIT3, BOD1L1, REEP4, EHD3, GBE1, CCND2, VRK1, H2AC21, E2F2, CACNA1S, ASXL1, PBK, NPB, EPHA4, CA14, KIF21B, FBXL22, COX7A2, DOCK4, AFAP1, CA9, GK2, TTF1, TP53, UBALD1, SNAI2, DLGAP5, MPC2, CTDSPL, CXCR6, DR1, CLCN4, CHPF, CTTNBP2, E2F7, TIE1, FAAH, DYNC2H1, ARID5B, HMOX2, HES6, HERC5, CCNB1, NAV3, HS3ST2, CACNG4, MYBPC3, SEPTIN9, BCL2L2, ARL8A, BCHE, PABPC4L, KEAP1, ZC3H12A, SLC7A5, CBFA2T2, ANTKMT, DZIP3, MECP2, ALDOA, COL18A1, KIF4A, RRAGD, KERA, NEIL3, CCDC17, CDC20, OLFML2B, PLN, MMP2, TALDO1, ENTREP1, NIPSNAP2, COMMD9, UBTF, TBC1D5, E2F1, CASP3, TECR, FUT4, SMTNL2, TOR1A, ASH1L, NUDT5, CNNM2, CAPN6, LYSMD3, ITIH5, KIAA0753, CELSR3, PAWR, MDFIC, ADGRG2, LRIG3, PHLDA1, SRSF5, NFKBIE, SH3PXD2B, POLG2, ITGA11, NEXMIF, GORAB, BAIAP2L2, FAM234B, ACTA2, ALAS1, CBX6, ADGRL4, NEK3, ESCO2, ACYP2, MYBPH, CBX8, NR2F1, ASB14, SMAD2, CCT5, PRR32, SUCLA2, DIPK1A, GSTK1, PIP4K2A, FNBP1, MYO1B, RMND5A, TREM1, HLF, FBXO5, PJA1, CNTN2, CHD5, APBB1IP, JAG2, RAB43, JMY, RAD23A, C1GALT1C1, BICC1, MTUS2, PECAM1, SLC35E3, FOXM1, CEBPB, UBE2G1, RIN1, SPDL1, IGF1, PRND, GRSF1, MEOX2, BCL2L12, KIN, OSER1, NGFR, SPI1, CNOT3, ARID3A, RAPGEF2, JUNB, FRAS1, CPAP, IL2RA, RNPEP, ASF1A, NDUFS2, DDX27, CEP55, LRRC8C, EPHB2, KBTBD11, ODAD3, MAP3K12, GDPD5, ADCY7, ZNF211, CMTM3, PDLIM4, SCRN2, EFHC1, GATA2, CLEC12A, ABR, CD93, CHAF1A, C1QB, LBX1, NASP, CIPC, ESM1, EFNA2, LCN2, SNX33, CHD8, ARID4A, MPP7, BAZ1B, AATF, HOXD10, PAIP2B, PCNT, UFSP2, MAP1LC3B, MYBPC2, SPSB2, CTPS1, IGFBP5, KDELR3, CFDP1, PFKM, OAZ3, KMT2A, GOLT1B, C1QTNF3, NEIL1, ADAMTS2, TELO2, AGER, HDDC2, SLC3A2, HSPB8, GLG1, MON1A, TNC, NID2, ISLR, EZH1, CNP, AMOTL2, SERPINF1, ASB2, CREBZF, VAV2, ADAMTS6, GPR173, RNPEPL1, ADAMTS15, KRT15, CDK18, PCDH12, CACNB2, CLIP3, LOXL1, PGM1, CCNJ, CDKN1C, AKAP7, BAG6, PDLIM3, CDH5, ABL1, PCOLCE, ABLIM3, APBA3, MXRA8, KSR1, TIAM1, MAB21L2, MYOM2, ELOVL2, BRIX1, STRADA, ABI3BP, TYRO3, TNXB, GTF2H1, ERCC2, OGN, CD48, PLK3, SMARCAD1, GUCY2C, TMT1B, PNCK, AOPEP, DPYSL5, NELFB, CELF1, CDH22, CREB3L4, TMEM259, SDHA, COPS2, AURKA, ANTXR2, APBA2, RALGAPA2, WNT2B, CNIH1, LIX1, DIABLO, C1QTNF5, TMBIM6, JUND, GDF1, CEBPD, COL1A1, AP3S1, GNA12, PMM1, DENND2A, FUS, FOSL2, RAD51B, STK11, COL4A2, HSPB3, CDH24, CLIC1, OR2AG2, SMC2, FRMD4B, CD14, HIF1AN, ALDH18A1, ACLY, TFCP2, CDH26, PPFIA3, HOXA5, CDK7, SLC6A1, MED13, BOK, NR1H2, ARL6IP4, PHF19, CACHD1, SLC7A11, HSF4, EPB41L4B, MBP, GRHPR, DBNL, TIA1, CDCA7, LOXL2, EIF2AK3, CHIC1, FBXW12, GRID1, FKRP, MT-ATP8, ITGA8, PYGO2, ELK3, ANKRD50, PLXDC1, GLO1, GPD1, CRIP1, ECH1, BBS7, MLX, RASSF2, RXYLT1, C5AR2, B3GNT9, WDCP, SKA2, BEND5, COL28A1, PDE5A, KIF23, USP25, HOXC9, ANXA9, ALG9, HSF2, MAPK8IP1, NEB, POC5, FOXD2, IL17D, COL5A2, KAT6B, TUBGCP5, ATXN1, KCNIP2, PPM1L, ATOH8, E2F8, ARHGEF39, RALA, FKBP5, LAT2, PDCD2, EIF4A1, CYB5A, KLHL42, HOXC6, AGT, CXCL14, GPX3, NRP2, LPCAT1, ASPH, MFHAS1, CHMP4C, DKK3, TRUB1, ENC1, MYL2, PRUNE2, LPXN, FGF19, RASA4, NAGPA, ANXA5, AKR1B10, ANK2, NT5C2, DEGS1, ETV6, UBE2T, RUNX3, INTS6L, CASQ1, CACFD1, MEN1, NCAPD3, MKNK2, S100A10, EZH2, NPHP3, KHDRBS3, LPIN1, CHAF1B, ABHD17C, PEX26, CDCA3, PRDM8, ADD3, LENG8, PRICKLE1, BTD, PLAC9, ELF2, PAAF1, SQSTM1, DPP9, EGLN1, SKA1, SIVA1, ACO2, TNNC1, PCLAF, ETS2, DIAPH1, ASB5, DACT3, GSR, CDON, DPAGT1, ATF6B, CILP2, COPS5, ASPN, GJC1, OLFM4, MACROH2A2, ASB16, AVPR1A, TLE5, MT-ND1, MED14, MCM6, ME1, KIF1C, PACC1, PSTPIP2, RAC3, C19orf47, CCDC141, METTL21C, ARL6IP6, CSPG5, CHCHD6, FBXO31, CENPE, EBF2, DHRS7B, ILF3, CHST10, MAP7D3, RTTN, COL5A1, FIBIN, LDLR, RSBN1, CDH15, FOXS1, CTNNB1, TMED3, COL13A1, MARVELD1, SRGAP1, FKBP7, KLF5, PAX2, ARHGEF25, SERPINE2, PGRMC1, CCNT1, SHTN1, CPNE5, POSTN, ATF5, PLEKHG5, KNL1, PLEKHA7, STIMATE, PDE4DIP, KCNMB4, JAZF1, AKT3, GLT8D2, HSBP1, MXD3, CLEC11A, HSPB1, ACTG1, SFRP4, PUS7L, PNRC1, CDC6, STARD9, CUL4A, RIMBP2, ARHGEF18, HAUS5, CNN3, PAPSS2, MPDZ, NOTCH4, SERPINH1, B4GALNT3, IGF2BP3, COLEC12, KCNQ1, TMEM161A, PTRH1, AP4B1, ARHGAP28, PER3, B3GALT1, PLEKHG2, ANP32B, NOTCH3, CHRNG
Column: pone.0007249.s004.xls-Always_Corr-Source
Caption: network and node file information for assembling the Always Correlated transcriptional landscape are in **Tables S3**  The Cytoscape Always Correlated landscape file.(1.31 MB XLS)  Click here for additional data file

Paper: PMC2749936 (part 1 of 3)
